Paper: PMC9405893
Gene lists read by software from the paper's tables and supplementary files (Rummagene). Names were converted to human gene symbols, whatever the organism studied; row order is not kept.

Column: Table_2.xlsx-Sheet3-Irene_Zubiri_2014
Caption: of two peptides identified per protein, and the list of them were shown in **Supplementary Table 2**  Click here for additional data file
Genes (350): HSP90AA1, TRIP11, PODXL, PEBP1, KRT31, KRT6A, ANKRD36, S100A9, ANXA11, AP2A1, COPS3, RNF213, EFEMP1, ALDOB, ITGAM, HSPA1A, DNAH6, CACNA1B, CAVIN3, ARHGEF17, PATJ, ATP7B, PRDX6, ACIN1, KIF3C, DNAH17, MAP1B, CORO1A, DAAM1, TASOR2, UBE3C, GNAI2, TTC7B, PRDX1, OBSCN, LRRC7, BAZ2B, ITIH2, CENPE, HMGXB4, PADI4, IPCEF1, KRT16, TUT4, ESCO1, ANPEP, GTF3C1, BIRC6, TNRC18, ATP6V1A, ASAP2, PLXNC1, GTPBP1, MPHOSPH8, DENND2C, ERCC1, RAB7A, CFDP1, IKBIP, NEXMIF, KCNH2, NIPBL, MTUS2, CHMP5, CEP120, KRT6C, ZNF518A, DNAH12, HSPB1, KRT10, PRR14L, TIGD4, AKR1C2, C2orf78, ZNF567, CCDC88A, CNTN4, VPS4B, GOLGB1, SERPING1, CNGA1, PDCD6IP, BROX, ARPC4, ANXA2, KDM5D, PTPN23, TMEM115, FBRSL1, ABCB1, ZC3H13, CRYL1, FCHSD2, KRT80, CRACD, PTPN13, SREBF1, CEP350, KRT78, SLC44A2, LAMP1, MYH7B, DNAH8, ELANE, XPNPEP2, TRIM71, MYO15A, PCDHGB5, SERPINB3, GTF2H1, LAMA3, SAMSN1, AZGP1, DNTTIP2, BRCA2, SHPRH, BAIAP2, SLC12A1, ACTBL2, PLCE1, H1-3, METTL16, CCDC88C, FSIP2, INTS2, KIF21B, DNAH5, PRDM2, CAPN7, TRRAP, HUWE1, KIF15, ASH1L, RGPD2, GNAI1, RAB5C, SRBD1, HMCN1, MASP2, TRIM9, ATP6V1C1, KIF13B, UPK1A, MAN1A1, SDF2L1, AIFM2, CACNA1A, CROCC, SNAPC1, SERPINB1, SLCO6A1, NUMA1, CFAP70, NIBAN3, SDCBP, PCDH8, ANKRD30B, MUC5B, PRPF39, FAM114A1, AFDN, MYH14, KRT13, ZMYM4, MYO18A, AHNAK, MACF1, PDE4DIP, ENPEP, PGLYRP2, OTUD4, UNC13C, EEF1A1, LMAN2, ARHGAP35, DCAF5, DMXL1, KRT75, FNDC1, GSTP1, DEFA1, ARFGEF1, STXBP5, CPNE3, ASTE1, CCDC144A, ITIH1, DCXR, ZFC3H1, ENPP2, NAALAD2, S100A8, FOXJ3, APOA4, PCDH11X, CCDC15, HDLBP, ACTR3, GOLGA4, ANXA1, CFAP44, SPTA1, NSMCE1, SYNE1, ZNF677, BKGD, LAMA2, RASEF, KPNB1, AKR1A1, SRRM2, BLTP1, RBBP6, ZC3H15, FCGBP, SPTBN1, KCNQ2, NHERF1, DROSHA, ATP2C1, PROS1, CCDC171, CEACAM1, ARHGAP21, SERPINA3, GSTA1, TBC1D9B, UGT2B11, DYNC2H1, ABCB4, SERPINF1, ANKRD12, PRSS1, CHMP4B, CATSPERT, PPFIA3, ANXA3, KIAA0586, LRRK2, KIF14, CPLANE1, ANXA5, SLC3A1, CCDC25, GNA13, H2BC13, KRT82, DHRS7C, RRBP1, PDCD6, COL6A3, TRANK1, SERPINA7, SDAD1, H4C16, GPR155, ANXA6, GAPDH, PREX2, H3-3A, FHAD1, PROM1, ABCA8, ALB, TICRR, EPS8L2, CLIC1, DNAH1, IGFALS, CCDC93, WDR87, PLXND1, AHCTF1, SYNE2, ASAH1, ERICH6B, SEMA6D, TRIP12, APLP1, ITIH4, CLTCL1, CAB39, RPS27A, MXRA8, MECOM, DOP1A, ACTG1, DSCAM, NAPSA, ATP6V1B1, SERPINA4, GSTM3, NAGLU, SERPINA5, RAB10, VPS13C, KCNC2, PLEKHH2, SRRM4, TUBA1B, ACTN4, CEP290, KRT14, ANKRD11, DPEP1, PDZK1, ATP2B3, ZMYM3, SNRNP200, AMPD2, OLFM4, ZNF292, VPS13B, GNA11, MYO5C, MYO5A, TRPC6, SEPTIN9, SETD2, BTBD8, SERPIND1, ANXA4, NEDD1, DOCK5, NAA16, AHNAK2, MIS18BP1, HSPG2, CCDC68, CNDP2, VDAC1, KIF12, YWHAZ, ITSN1, ZNF106, CHMP2B, DNAH3, ALOXE3, TTC12, ESPL1, PHGDH, SERPINC1, H2AC13, MYH11, NRXN2, PLEC, AKR1B1, DYNC1H1, PDCD11, USP27X

Column: Table_2.xlsx-Sheet3-Kamińska_A_J_2016
Caption: of two peptides identified per protein, and the list of them were shown in **Supplementary Table 2**  Click here for additional data file
Genes (21): ORM1, ALB, HBB, ORM2, AFM, POTEE, IGLL5, AZGP1, SERPINA3, AMBP, ANPEP, A1BG, MASP2, KRT10, SERPINA1, ACTB, UMOD, CD59, HSPG2, PODXL, APOD

Column: fendo-13-866252.nxml--Potential_biomarkers
Genes (10): KMT2C, TNFRSF11B, DPP4, RGN, AMBP, CP, IL1B, WT1, PODXL, CD59
